Source: Rummagene, which extracts columns of genes from supplementary tables. Genes are given as human symbols even where the study used another organism, and not in the table's order.

Genes (488): EGFR LHX1 TH FOXA2 LMX1A GRIN2C DRD5 ISL1 ADAMTSL1 TAFA1 CTSS ANK1 BMP7 SCG2 CBLN1 CALCB CDH9 OPRD1 SYT10 PNOC MOG EN1 SST CACNA2D3 PTPRM ITGA8 SLC6A3 EBF3 KIT MEIS2 SCN2A SYNDIG1 C1QL1 IGF2 TRHR CA10 SHANK3 ID3 GPR101 FZD5 EBF2 CBLN4 TACR1 MET SIX6 ASIC2 ADRA1A FGF13 SLC30A3 ARCN1 AGT NPY GPR149 PRLR TMEM255A VIP PDE11A HTR7 FEZF1 ONECUT3 LPL FOXC2 DGCR8 TRHDE CLDN5 IRX1 DGCR2 OPALIN NRP1 OPRK1 NR4A2 LMO1 POU3F3 SULF2 SEPTIN5 PAX7 RGS12 BCL11B RELN FEZF2 OXTR GRIK3 PARM1 KIAA1217 SLC18A2 WNT2B EGLN3 FOXJ1 BDNF SYT6 CACNA1G PDE4B KCTD13 GFAP NEFM GAD2 GRIP1 CRABP1 SOX9 FGFR3 ROBO1 CHRNA7 TSHZ2 SYNPR GRM3 MOXD1 CCND2 EMX2 BHLHE22 PALMD RGS6 DACH1 LRRK1 MDGA1 GRM7 LMX1B NKX2-4 MSX1 SLIT3 HTR3A COMT TAC4 TNR LHX8 CASR PRRT2 POU3F1 EYA4 ZIC5 BMP4 SEMA3C SNTB1 SERPINE2 PRKG1 CD22 PDGFD NPAS3 NTNG2 ITGA4 SLC18A3 RGS4 SMYD1 CNTN5 ARHGAP36 DSCAML1 SLC6A5 KCNMB2 STXBP6 DRD2 NKAIN2 CHAT CALCR EMX1 RSPO1 GALR1 SLC5A7 IRS4 RAB3B PRRT4 OGN AQP4 ADRA1B TOX SHH EPHA3 BAIAP3 ST6GALNAC5 GRID2 SULF1 EGR1 FGF12 RXFP1 IGFBPL1 RPRM GPR83 NXPH2 GRM8 RAMP3 ETNPPL SLIT2 FOXG1 ZMAT4 RYR3 TSHZ1 PDYN SEMA5A HTR6 PRRX1 GORASP2 ACHE SLC17A7 EPHA6 ELFN1 GATA3 MKI67 HOXA3 BARHL1 NBPF11 DLX2 POMC ZFHX4 NXPH4 CBLN2 NTS GLRA2 GRIN2B GABRQ LHX2 PLCB1 BMP3 LHX3 NRN1 DCLK1 CUX2 NHLH1 GRP SCN1A PAX5 PEX5L SORCS1 LSP1 ZFHX3 CHRM2 OLIG3 TLL1 FRZB C1QL3 SOX11 HTR1D LMO3 ETV1 HTR2C PROK2 ANKFN1 AIF1 FXYD6 FOS PDGFRA ASH1L DGKK NPSR1 CNR1 CRHBP LUZP2 ADCYAP1 LHX6 LYPD1 CIDEA RFX3 NR4A3 DLX1 COL1A1 HPSE2 TCERG1L KAZN PENK GPR88 NOSTRIN WNT3A HOXB3 RANBP1 DRD1 OTX2 NOS1 WNT8B NFIA SOX2 PAH SLC17A8 TAFA2 CLSTN2 HCRTR2 TCF7L2 PVALB CREB3L1 DBX1 RORB ASTN2 CRH NKX2-2 JUNB ZIC1 CTXN3 NPAS1 CNTNAP5 LRRC4C CHODL NFIB SCN9A BARHL2 GALNTL6 CXCL14 WIF1 DLC1 TACR3 IGFBP5 SEMA3E PDE1A GRIP2 CDH6 LRP1B HOXB8 FOXC1 ROBO2 HOPX NGB DCN TNC OSTN NKX2-1 SLC1A1 LAMP5 KCNG1 CSF1R FOXP1 CACHD1 RBFOX1 FEV HS3ST2 ZNF804A ZNF385D RBFOX3 NPNT GRIN2A DCC FOXA1 VIPR2 FOXO1 HCN1 CALB1 HDC GLI3 NR2F2 CACNA1C CCK HS6ST3 GRM1 NPAS4 GAD1 GSX2 PTK2B SP8 ITGB8 NR4A1 WNT7B PAX8 ZIC2 EBF1 LYPD6 KCNAB3 NTNG1 TPH2 SPON1 EPHA4 LUM PHOX2B KCNH1 FBXL7 FOXP2 SOX6 CASZ1 VWC2 OTP MNX1 POU6F2 UNC5D RXFP3 SOX10 PCDH19 CALB2 GBX2 SORCS3 THEMIS QRFPR RXRG GLT1D1 SV2C NXPH1 PDE10A EIF2AK3 SCGN PAX2 SLC14A1 PLD5 NLGN1 PAX3 KCNC2 TOP2A ST18 NFIX GRIN3A ARX NPTX2 GPC5 IGSF1 ZDHHC8 TP73 CA8 SLC17A6 SOX4 SIM1 CHRM3 MAF GLRA3 TAC3 TAC1 UNC5B RET HTR4 FRMPD4 ATF6 PDZD2 OTOF SLC6A2 SEZ6L2 TBR1 HTR1F IRX2 ACTA2 L3MBTL4 TFAP2B HTR3B CRYM HES1 DGCR6 SLC32A1 IRX5 GAL KIRREL3 ADAMTS3 RSPO2 TENM2 OLIG2 DGKG ABTB3 SKOR2 DLX5 NPY2R GRIK1 IRX3 COL11A1 PAX6 DDIT3 ONECUT2 ARC LHX9 SYT2 DDC SATB2 MYRF POU4F1 ZIC4 VAX1 SCUBE1 HTR2A ATRNL1 NDNF EYA2 TMEM132D SLC6A4 NPIPA1 RAX NRG1 SIX3 SSTR2 DBH EN2 EOMES DRD3 NR2F1 NKX6-1 NECAB1 HTR1B HOXD3 SLC24A2 QPCT ADORA1 HTR5A LAMA4 CARTPT DLK1 GDA CNTNAP2 HOXB4 GRPR SP9 TRH SEMA6D
Column: 41586_2026_11032_MOESM3_ESM.xlsx-TableS4-Unnamed_1

Paper: PMC13645680
